Gene lists read by software from the paper's tables and supplementary files (Rummagene). Names were converted to human gene symbols, whatever the organism studied; row order is not kept.

Genes (6): C2, C3, C4A, C5, C6, C7
Column: 12880_2020_Article_502.nxml--Locations
Caption: The number and locations of lesions are shown in Table **2**  Number and locations of the cervical spine ORN and metastasis in training set and validation setC1C2C3C4C5C6C7Total

Paper: PMC7466527
